Paper: PMC8261504 (part 166 of 183)
Source: Rummagene, which extracts columns of genes from supplementary tables. Genes are given as human symbols even where the study used another organism, and not in the table's order.

Column: ADVS-8-2101458-s006.xlsx-S_Table_8_1_TCGA-Unnamed_515
Caption: Supporting Table 8.1  Click here for additional data file
Genes (144): ABCA2, ACAT1, AGGF1, AGPAT5, AK1, ANGEL1, ANOS1, ANTXR2, APPL2, ARMCX2, ASAH1, ASB7, ATOH1, ATOSB, ATP13A2, ATP5MF, B3GNT7, CABLES1, CALB2, CALU, CAMKMT, CBX4, CCDC141, CCNB1, CD8A, CDSN, CEBPE, CELA1, CFLAR, CGN, CNIH1, COL1A2, COL26A1, CR2, CTNS, CWH43, CXCL9, CYP4F2, DENND5A, DET1, DNAJB12, DNAJC7, DPY19L2, ECHDC2, ELP1, EMC4, ESRP2, FAM13B, FAM3A, FEV, FIG4, FITM2, GRIA2, GRPEL2, GSR, GSTA2, GTF2H5, HDHD3, HERPUD2, HJURP, HMGB3, HSCB, HSPA5, IP6K1, IRF4, ITGA7, ITGA9, JMJD1C, KCNN3, MAPK1, MAPK9, MFSD6, MKI67, MMD, MNS1, MSRA, MTHFR, MYC, NCAPD3, NDRG1, NEDD4L, NMI, NRM, NUF2, NYNRIN, OPLAH, OR2T5, OR7G2, PABPC1, PCLAF, PDZK1, PERP, PFKP, PKP3, PLXDC2, POLR3K, POU4F2, PRKAR1A, PSMD14, PTBP1, PTGER4, PTPN1, PTPRD, RAB5IF, RAD23B, RDX, RGS16, RHEB, RTCA, SELENOI, SH3BGR, SH3GLB1, SLCO2A1, SMG6, SPATS2L, SRD5A3, ST8SIA4, TBK1, TCF3, TENT2, TESK1, THRA, THSD1, TMED5, TMEM14B, TMEM259, TMEM26, TOMM34, TSPAN31, TTC16, TUB, TUBB4B, USP28, UTP14A, VARS1, VSIR, WEE1, WWTR1, ZC3H7A, ZFAND6, ZNF280C, ZNF365, ZNF367, ZWINT

Column: ADVS-8-2101458-s006.xlsx-S_Table_8_1_TCGA-Unnamed_516
Caption: Supporting Table 8.1  Click here for additional data file
Genes (143): ACTR2, ADI1, AKR1B1, ALDH1L1, ALDH9A1, ALOX15, ANKLE2, ANOS1, AP3M1, APOBEC1, AREG, ARID4B, ARIH1, ASB16, ATF4, ATG13, ATL3, BBOX1, CA3, CAMKK2, CCDC6, CCDC7, CD38, CDC6, CELA2A, CEP97, CERS4, CFAP119, CKS1B, COIL, COL15A1, COMMD6, CST3, CTBS, CYP3A5, DAD1, DBF4, DBNDD1, DCAF10, DDX19A, DHH, DIRAS1, DRAM1, DTD2, EMC7, ERI3, ETS1, FAM131A, FAM32A, FAM53B, FAT4, FGF13, FLT1, FMNL3, FNDC3B, GLTP, HACD3, HAUS1, HEG1, HLA-DOB, HMGA2, HMGCS2, HNRNPU, HOXC9, IER3, IGF2BP2, IL37, IRF1, JUND, KCNN3, KPNB1, KRTAP12-2, LMNB1, LRRC8A, MAFG, MAGIX, MAP3K7, MAPK1IP1L, MCM8, MMP14, MPP1, MSL1, NARS1, NDE1, NUDT5, ODF2, OGFR, OR5K2, OR7G3, ORAI2, OVOL1, PANK1, PENK, PIGM, PITX2, PLA2G4C, PLD1, PLEKHA8, PLGRKT, PPP1R21, PPP2CA, RHEB, RIF1, RSRC2, SCD, SCPEP1, SELENBP1, SERTAD2, SINHCAF, SLC17A6, SLC19A2, SLC30A5, SLC30A6, SLC39A7, SLC44A2, SLC6A9, SLC7A1, SLC9A2, SRP54, STAT5A, STEAP1B, SUPT16H, SUPT20H, SYNGR1, TCP11L2, TDG, TFRC, TGFBI, TGIF2, TIPARP, TMEFF2, TMEM158, TMEM245, TMEM248, TNFRSF1A, TNFSF9, TRIM4, TRIM6, UNC5C, VCL, WIPI1, XCL1, ZNF711

Column: ADVS-8-2101458-s006.xlsx-S_Table_8_1_TCGA-Unnamed_517
Caption: Supporting Table 8.1  Click here for additional data file
Genes (141): ACLY, ADD1, AGFG2, AMMECR1L, ANK3, ANKLE2, ANTXR2, AP3D1, AQP9, ARHGAP6, ARRDC1, ART1, B4GALT6, BZW1, C3orf70, CALU, CASP1, CCDC85C, CCNB2, CCNE1, CCNE2, CD2AP, CD8B, CELA2B, CENPI, CEP15, CGGBP1, CHFR, CHMP1B, CLEC2B, CRYBG2, CX3CR1, DEPTOR, DGAT1, DIAPH3, DNAJA4, DNAJC2, DRD2, DUSP1, DYM, EBI3, EDEM3, EDNRB, ENDOG, ESX1, FAT1, FLOT2, FRMPD4, FUT8, GALR1, GATA3, GON7, GPM6B, GSN, GTPBP4, H2BC5, HAUS4, HDC, HEATR1, HEXIM1, HILPDA, HMGB4, HOXA3, HOXC11, IL33R, IL36G, IRF2BP1, ITGA6, ITM2C, JPH4, KDM6B, KIF5C, KLF5, KLHL20, LAMA4, LAPTM4B, LPAR4, LRP10, LRRC31, LSM12, LSR, LY86, MISP, MRPS35, MTDH, NCKAP1, NCLN, NFKB1, NPEPL1, NRSN2, NSF, NUBP1, NUDT21, NUSAP1, OAF, OGN, OIP5, OR2A42, OR7A10, PHAX, PITX1, PLA2G4A, POF1B, POGK, PPP2CB, PSME3, PYCR2, RAB3A, RAI1, RCOR3, RHEB, RPL31, RTN1, SCML1, SCN5A, SLC13A3, SLC35G3, SLC45A4, SNCAIP, SOX4, SSUH2, STAMBPL1, TATDN3, TGS1, THRSP, TK2, TMEM147, TP53BP2, UGGT2, URB2, USP2, USP34, VAV2, WDR36, WWC1, ZC3H12C, ZFP36L2, ZNF445, ZNF587, ZP3, ZSCAN21

Column: ADVS-8-2101458-s006.xlsx-S_Table_8_1_TCGA-Unnamed_518
Caption: Supporting Table 8.1  Click here for additional data file
Genes (138): ABCC1, ABCC8, ABHD15, ADAMTS13, AFF2, ANXA2, APOF, ARF3, ARL2, ATOX1, ATP2A2, B4GALT5, BCLAF1, CAB39, CAPRIN1, CCDC120, CDC42EP4, CDK6, CELA3A, CERS4, CHMP2B, CLEC4E, CMIP, COL12A1, COL14A1, COX6C, CSF3R, CYP4B1, CYP4F22, DAD1, DAZAP2, DDC, DDX27, DLG1, DUSP3, ECPAS, EDA, EIF5B, ENDOG, ESYT3, ETFA, F3, FANCL, FKBP10, FN1, FOXF1, FPR2, FUT1, GARIN6, GRAMD1A, GRM6, GSN, HACD3, HSD11B1, IER5, IMPDH1, JAK3, JMJD4, KDELR2, KMT5A, KRT18, LAD1, LGMN, LRRC14, LUM, MACF1, MAPK6, MICOS10, MIF4GD, MRPL13, MSRA, MT2A, NCKAP1, NCOR2, NDRG1, NEDD4, NIPBL, NSD2, NUDT7, NUFIP1, OBI1, OR2T27, OTOF, PAPOLA, PCTP, PDE10A, PDE4B, PDIA2, PEX16, PHB2, PLEKHM2, POFUT4, POLA1, POLR2G, POMK, PRMT1, PRXL2C, PSAT1, RAB25, RANBP1, RAP2B, RCC1, REEP3, RHOG, RHOH, RHOQ, RNF4, ROR1, RPL36, RPS6KA3, RYK, SCMH1, SEC61A2, SGPL1, SLC25A1, SLC9D1, SLF1, SRSF11, SRSF3, SRSF8, SYTL1, TANK, TIMP4, TINF2, TMX1, TOMM40, TRIAP1, TRIB1, TTLL12, TXNDC12, TYMS, UBE2Q2, UCK2, VGLL3, VPS26B, ZNF140, ZNF266, ZSWIM9

Column: ADVS-8-2101458-s006.xlsx-S_Table_8_1_TCGA-Unnamed_519
Caption: Supporting Table 8.1  Click here for additional data file
Genes (142): ABCB1, ACP2, ANAPC15, ANXA2R, AP2B1, ARF3, ARHGEF25, ARHGEF7, ARMC7, ATP6V0D1, ATP6V1A, BCOR, BEND5, BIN1, BIVM, BOC, BYSL, C14orf93, CACYBP, CANX, CASP4, CBX3, CCR1, CD19, CD8A, CDC6, CDYL, CEBPD, CELA3B, CEP162, CFAP36, COMT, CRYZ, CSTF3, CTPS1, CTSG, DEPTOR, DNMBP, DRD1, DYNLT1, EGF, EPB41L4A, EXOSC8, F3, FAM222A, FBLN7, FTH1, GAL3ST1, GALNT11, GATA2, GRM6, H3-3A, HMX2, HNRNPH2, HP1BP3, HUWE1, IL1B, ILF2, INHBA, INSR, IRF2BP2, ITGBL1, KLHL2, KRTAP16-1, LDHD, LHFPL6, LYPD6, LYRM4, MAFF, MAP4, MAPK1IP1L, MED17, MRPS18B, MTFR1, MUC2, MYO1E, NALCN, NDE1, NLN, NQO2, NREP, NRP1, NUCLEOLIN, OR10K2, OR2T35, ORAI1, OSBPL1A, PDE8A, PDLIM1, PDZK1IP1, PGRMC1, PHACTR1, PJA2, PLAT, POLR2B, POP7, PPP2R1A, PRDX1, PTCD3, PTGDS, PTGS2, RHOT1, RIDA, RPL23, RPN1, RPS13, RPS6, RRN3, SCARB1, SFTPC, SLC1A1, SLC4A8, SLC7A5, SNN, SPIC, SPN, ST6GALNAC3, STC2, STRN, TCEA3, TFDP1, TLE1, TNC, TNFAIP3, TNFRSF1A, TP73, TRIM3, TTF1, UACA, UBC, UBTD1, UCHL3, USP18, VASH2, VSTM2A, WDR76, WNT7A, YARS2, ZFX, ZNF287, ZNF669, ZNF92

Column: ADVS-8-2101458-s006.xlsx-S_Table_8_1_TCGA-Unnamed_520
Caption: Supporting Table 8.1  Click here for additional data file
Genes (136): ABHD11, ABHD2, ADGRA2, ADH1C, ALCAM, ANKLE1, AP1G2, ATP2A2, BBX, BHLHE22, C2CD3, C9orf40, CA4, CD163, CETN2, COIL, COL9A1, COPS8, COPS9, CPAMD8, CSNK1D, CTBP2, CUL4B, CUL5, CXADR, DDX3X, DKC1, DLD, EGFL6, ELL2, ERBIN, ESPN, EVL, FOXO6, GAS2L1, GBP4, GIT2, GNB5, HAUS1, HDGF, HIBADH, HK2, HMGB2, HOXC4, HOXC6, IER3, INHBC, IP6K1, ISOC1, KCNK13, KCNQ2, KDM1A, KLF5, KRT12, LATS2, LGALS1, LIG4, LNX1, M6PR, METAP2, METTL21A, MLLT1, MRPS22, MRPS26, MYOCD, NAV1, NDUFA5, NDUFB1, NDUFB11, NECTIN2, NEU1, NIN, NKG7, NKX2-1, NKX3-1, NRBP1, NUDT21, OBI1, OR10K1, OR4A47, PAN2, PANK3, PBK, PCBD1, PDGFC, PIGS, PIGV, PITPNB, PLAUR, PLEKHG4, PPM1M, PRAC1, PRDX4, PRKAR1A, PSMA5, PSMB2, RAD51, RNF220, RPL26L1, RREB1, RUBCNL, RUNX1, SAC3D1, SAMTOR, SCN2B, SCYL1, SEC63, SERPINH1, SHOX, SIDT1, SINHCAF, SLC7A11, SOX18, SP110, SPANXB1, SPIN1, SPOCK2, SSRP1, SUCO, TFPI, TIMM17B, TNFSF8, TRIB3, TRIM8, TRIP12, TSPAN11, VASP, WDHD1, WNT10A, YME1L1, YY1, ZDHHC2, ZFP42, ZMYM4, ZNF516, ZNF593

Column: ADVS-8-2101458-s006.xlsx-S_Table_8_1_TCGA-Unnamed_521
Caption: Supporting Table 8.1  Click here for additional data file
Genes (137): APOBEC1, ARHGEF2, ARMCX2, ASIC4, ATG12, C9orf40, CALCOCO2, CAND1, CARHSP1, CBY1, CCDC198, CCDC34, CD47, CD9, CKS2, CNTNAP3, CPN2, CSRP1, CTSH, DCDC2, DDAH2, DDIAS, DDX27, DLX5, DNAJB1, DNAL1, DOK2, DPYSL3, DRG1, EAF1, EGFL7, EIF1, EIF4B, ELMOD1, ENDOG, EVI5L, EYA2, FDPS, GAS7, GATM, GBP6, GDAP1, GINM1, GNAS, GPR19, GPSM1, GRIK3, GTF3C5, H4C6, HABP4, HAGH, HDAC4, HIPK2, HOGA1, HSD17B7, IL17C, IL27RA, ITGB5, KDM1A, KEAP1, KIF22, KIT, KRT14, KRT79, LEMD3, LIN9, LSS, MAP2, MAP2K2, MAPK4, MC1R, MEPCE, MFF, MFSD2A, MGLL, MPDU1, MSH3, MTM1, MUC16, NAA60, NASP, NEK2, NPTX2, NR2C2, NUCKS1, NUP153, OR4K15, OR6Y1, OTX2, OVOL1, PIKFYVE, PIMREG, PMP22, PPP2CA, PPP2R1B, PUM1, RAB33B, RMND5A, RNASEH1, RNF138, RPL29, RPL37, RWDD3, S100P, SCARB1, SERPINE1, SHISA4, SLC46A3, SLC7A2, SMPD1, SPMIP4, SRRM4, SS18, ST6GAL1, SYNGR1, TBC1D25, TCAP, TCERG1, TGIF1, TIMM8A, TM7SF2, TMEM132A, TMEM165, TMX4, TNNT1, TPTE, TRIM13, TUBGCP3, TYW2, UBE4A, USP19, UTRN, WBP4, WDR90, ZBED3, ZMYND8, ZNF329

Column: ADVS-8-2101458-s006.xlsx-S_Table_8_1_TCGA-Unnamed_522
Caption: Supporting Table 8.1  Click here for additional data file
Genes (138): ACTRT2, ADGRG3, AK3, ANG, ANGPTL2, ARHGAP6, ATF4, ATP1B3, AXIN2, B3GALT5, BBIP1, BDP1, BNIP1, BSG, CA9, CASC3, CAT, CCDC175, CCL2, CD55, CDKN3, CDS2, CENPT, CERS2, CHRNG, CLASP2, CRPPA, CRTAP, CST1, DDOST, DGKB, DNAJB11, ECE2, EGFL8, EGR1, ELOVL4, EPAS1, FAM111A, FAM168A, FBP1, FBXO32, FBXO44, FKBP1A, FKBPL, FN1, FOXF2, GCA, GFRA2, GNAS, GPR3, GPR33, GPRC5B, GRN, GSE1, GSTCD, HES2, HOMER2, HRAS, HTRA1, ILRUN, INSIG1, KAT6B, KCTD7, KRT85, LANCL1, LRRC58, MC2R, MCM5, MFSD1, MMP3, MRAP, NDUFS3, NOC3L, NUCB2, NUP58, NUP88, OR6K3, OXNAD1, PARP8, PBOV1, PCDH12, PCNA, PCOLCE, PCYT1B, PEA15, PELI1, PGK1, PHB2, PIGL, PLA2G6, PLEC, PMPCB, PNLIPRP1, POLA2, PORCN, POU4F2, PPP1R13L, PSMA3, PSMB4, PTGER3, RAB40B, RAC2, RCAN1, RERG, RHPN2, RIPPLY1, RNF138, RNF26, SAR1A, SCD5, SERINC5, SLBP, SLC25A10, SLC4A1AP, SLC51A, SLC7A11, SMDT1, SNAI1, SORCS2, SPANXC, STX8, SUDS3, SYPL1, TAF9B, TFG, TGS1, TM7SF3, TMEM203, TMEM59, TMPO, TRIM6, TSPAN5, UBA6, WDR12, WDR82, ZNF436, ZNF502, ZNRF4

Column: ADVS-8-2101458-s006.xlsx-S_Table_8_1_TCGA-Unnamed_523
Caption: Supporting Table 8.1  Click here for additional data file
Genes (135): ADM2, AKAP1, AKAP6, AMOTL2, ANGPT2, APEX1, APEX2, ARL2, ARPP19, ASAP1, ASPH, ATP2A3, ATRX, BICD1, BRCA1, C14orf132, C6orf120, CBX7, CCNB1IP1, CDK14, CELSR2, CETN2, CHD2, CNN2, COCH, COL4A6, CST11, DDX39A, DEGS1, DKK1, DPH6, DRC2, DTNBP1, ELAPOR1, ELOVL5, ELP2, EMILIN2, ENTPD7, EPGN, FAM241A, FEV, FHL2, FSIP1, GMPS, GNL3, GPM6B, GRID1, GSAP, GSK3B, HNRNPA1, HTR7, ICAM3, ID2, IFT70A, IGDCC3, IL5RA, INCENP, KIF3B, KIF5C, KRABD3, KYAT3, LBH, LDLR, LGALSL, LIMS1, LY6G6C, LYPD1, MAP2, MARCKSL1, MC3R, MDH1, MRC1, MS4A8, MYB, NAMPT, NDUFB5, NHERF2, NT5E, ODR4, OGN, OPTN, OR2L8, OR2Z1, OSBPL11, P2RY2, PATZ1, PCDH12, PCLAF, PDK1, PEX3, PIGB, PLSCR1, PPP2R5A, PQBP1, PROCR, PRORP, PRR15L, PTBP2, PXDC1, R3HDM1, RAB6C, RASSF10, RFTN1, RGS16, RNF4, RPA2, RPP14, RRP7A, RTN3, SEC23B, SERTAD4, SH3GLB1, SIDT2, SLC10A1, SLC2A6, SLC4A1, SLF1, SLK, SNX10, SYCE2, SYT8, TMEM14A, TMPRSS4, TMX1, TXN, UGCG, USE1, VAMP7, VDAC2, YWHAH, ZC3H8, ZDHHC23, ZNF22, ZNF260, ZNF521

Column: ADVS-8-2101458-s006.xlsx-S_Table_8_1_TCGA-Unnamed_524
Caption: Supporting Table 8.1  Click here for additional data file
Genes (134): ABHD4, ABL1, ABR, ACSL3, AFF2, AK2, AKAP10, ANKRD10, ANXA10, ARMCX1, ATP2A2, ATP5PO, CALD1, CAP2, CBX3, CD28, CFAP96, CLN6, CNOT7, COL1A1, COL24A1, CREG1, CRLS1, CST2, CSTPP1, CYCS, DCAF4, DHCR7, DHH, DHRS7, DRD2, DTL, EGR3, EIF3I, EPO, ETAA1, ETFRF1, FAM162B, FGFR3, FNBP1, FOXN1, FRY, FRYL, GABRB2, GALNT3, GATB, GDAP1L1, GET3, GSTA1, HECA, HIRIP3, HMG20B, HMGCS1, HNRNPH1, HSPA4, IFFO2, IL18, ILF2, ING2, ITGA3, IVNS1ABP, JAK3, KAT6A, KCNMB2, KRT17, KRT86, LEPR, LGR5, LPP, MASTL, MC4R, ME1, MLXIPL, MYNN, NUCKS1, NUP153, OR2AK2, OTUB2, OXER1, PASK, PER1, PFKFB3, PFN2, PIK3C2A, PLA2G2E, PLCB1, PLEKHO2, PMPCB, POMT2, POU1F1, PPP2R3A, PPP2R5B, PRKACB, PSD3, PTPRT, RCOR2, REC8, RGS2, RHOBTB3, RXRB, SC5D, SDHAF1, SEC14L5, SHMT2, SIK3, SLC35A1, SLX4, SOCS1, SOD1, SP1, SPN, SS18, SWAP70, TBX5, TDG, TENT5B, TIAM1, TINAGL1, TNFRSF14, TNXB, TRA2B, TRIP13, TRMT61A, TTYH1, TUBB8, TWF2, USP10, USP20, VCAN, VWF, ZNF157, ZNF212, ZNF45, ZNF703

Column: ADVS-8-2101458-s006.xlsx-S_Table_8_1_TCGA-Unnamed_525
Caption: Supporting Table 8.1  Click here for additional data file
Genes (139): AAMDC, ADAM8, ALAD, ALK, ANXA2R, APH1A, ARIH1, ARPC5L, ARRDC3, ASB6, ASXL2, ATP5MJ, BCL6, BDNF, BTG1, BTRC, C1GALT1C1, C1QTNF1, C1orf226, CALM2, CAND1, CAPRIN1, CC2D2A, CCDC93, CDKN3, CHIC2, CLIC2, CMPK2, COPS2, CPNE1, CST3, CTHRC1, DHODH, DMAC2, DNMT1, DPF3, EMP1, EREG, ERRFI1, FAM149A, FAM174A, FANCG, FASN, FBXO3, FERMT3, FHL2, FKBP1A, GIPC2, GLG1, GRAP2, H1-0, H2BC21, H4C3, HDAC4, HESX1, HNRNPH1, HSPA9, ICA1, IFITM10, ISOC2, KANK2, KCNE4, L3MBTL2, LRCH1, LYSMD4, MAN2B1, MC5R, MLX, MMP12, MMP14, MYBL2, NAGA, NDUFA6, NDUFS4, NEUROG2, NMI, NRARP, NRM, NUCKS1, OPHN1, OR2L3, PACSIN2, PARD6A, PDCD6, PDLIM1, PEX3, PHACTR3, PI4KB, PIGT, PLEK, PPP1R12A, PPP1R13B, PPP2R5C, PSMB9, PTPRF, RAB39B, RASL12, RETSAT, RHBG, RNGTT, RPL36AL, RPL38, RPL7, S100A14, SACK1A, SAXO6, SDCCAG8, SEC24C, SLC6A1, SMIM3, SMPD2, SOWAHC, SPATS2L, SRPK1, STX12, STX1A, TAGLN, TEDC2, TET1, TIPIN, TLE4, TM9SF4, TMEM191B, TMEM243, TMEM258, TNFRSF1A, TNFRSF25, TRA2B, TRIM32, TRMT1, TTYH2, UFL1, UMPS, UTP3, VDAC2, VMA12, VPS37D, VSTM4, WLS

Column: ADVS-8-2101458-s006.xlsx-S_Table_8_1_TCGA-Unnamed_526
Caption: Supporting Table 8.1  Click here for additional data file
Genes (134): ACAA2, ADSL, AEN, AGO2, APBA3, APLP2, APOE, ARFIP1, ARL8B, ATF1, ATG9A, ATP5F1A, ATXN7, B3GAT1, BAIAP3, BCHE, BNIP3, CASP3, CD80, CD84, CENPA, CENPI, CIB2, CISD1, CKAP5, CKB, CNNM1, COL6A1, COQ6, CST4, CTNNBL1, CTNND1, CYGB, CYP51A1, DDI2, DDX23, DDX24, DKK1, DNAJC16, DNAJC6, EGLN3, EIF5B, EPB41L3, EXOSC2, F2RL1, FAM8A1, FASLG, FNTA, FSHB, GINS4, GNG5, GTF2A2, H2BC5, HELLS, HHEX, HJURP, HMMR, HOXB4, HOXB8, ITGA1, KIF3A, KRT18, LRP10, MAL2, MALL, MARCKSL1, MBTD1, MCF2, MCM3, MKNK1, MMP1, MRAS, MRPL17, MTSS1, MYO1B, N4BP1, NAA20, NAB1, NATD1, NAV2, NNMT, NOG, NOTCH2, NUMB, OR2M2, ORC6, OSBPL1A, OTOG, PAICS, PAK1, PDZRN3, PER1, PNMA1, POGLUT2, POP1, PPP1R13B, PPP2R5D, PPP4C, PRR11, PSMB8, PTGES3, PTPRF, RAP1A, RBM38, REPS2, RERE, RNF2, RPS4Y1, RRP15, SELENOV, SGPL1, SHD, SIX2, SLC22A4, SLC25A10, SLC39A6, SLC46A3, SLC9D1, SMOC2, SOS1, SPC25, SPTAN1, TCAF1, TCEAL9, TFAP2B, TIMM8B, TOR1AIP1, TUBG1, USP54, YAF2, ZEB2, ZIC2, ZNF696, ZNF783

Column: ADVS-8-2101458-s006.xlsx-S_Table_8_1_TCGA-Unnamed_527
Caption: Supporting Table 8.1  Click here for additional data file
Genes (138): ACAT1, ACBD5, ADRB2, ALKBH6, ARID1A, ARL6IP1, ASL, ATF2, BIRC5, C19orf33, CBX8, CCDC170, CD180, CD82, CD86, CDC45, CDK2AP1, CDS1, CEBPB, CENPA, CEP76, CHFR, CNTRL, COL18A1, CPA3, CPTP, CREB3L2, CST5, CXCL9, CYB561, DDX1, DLG3, DOCK5, DUSP8, EDEM1, EDN1, EFNB2, EFR3A, EHBP1L1, EIF4H, FGF1, FIGNL1, FMO2, FURIN, FUS, GAS2L2, GDF15, GET3, GIMAP5, GIT2, GJA1, GNB4, GNL2, GPC4, GRHPR, H1-0, HDGFL1, HNRNPA0, HNRNPH2, HNRNPK, HNRNPUL1, HOXB3, HPN, ID2, IFT27, IFTAP, ITM2B, JADE2, KAZALD1, KCNA10, KCNK10, KCTD20, KHSRP, KLHL21, LEF1, LIMD2, LMO1, LPP, LRP5, LRRC75A, MAD1L1, MAPRE1, MED25, MOSPD3, MRM3, NAA15, NANOS1, NDUFV3, NMI, NUCB2, NUDT3, NUSAP1, OR2T33, P2RX7, PAPOLA, PCOLCE, PDE12, PHF19, PKD2, PRRC1, PSORS1C1, QPCTL, REM2, RETREG1, RNF41, RTP4, RUNX1, RUSC2, S100B, SCRN1, SIRAL2, SLC36A4, SLF2, SLITRK4, SLK, SPX, STXBP2, SUZ12, SYNE2, SYT10, TAGLN2, TCF20, TCF3, TENM4, TEX30, TNIP2, TOR1AIP1, TPP2, TRIL, TRUB2, UBE2W, USP46, UTP14A, VPS13A, VWF, WASF2, ZNF404, ZSCAN18

Column: ADVS-8-2101458-s006.xlsx-S_Table_8_1_TCGA-Unnamed_528
Caption: Supporting Table 8.1  Click here for additional data file
Genes (135): ABCF2, ACSL1, ADK, AGPS, AICDA, ANPEP, APLP2, ARFGAP3, ARG1, ARHGAP1, ARHGEF10, ART1, ATAD2, ATP6V1F, BDH2, BIN2, CACNG5, CARD16, CCNE2, CD34, CDC25A, CEP112, CHD4, CKB, CLIP4, CMTR2, CNR2, CORO1A, CREG1, CST6, CSTB, CTDSPL, CTNNAL1, CYP21A2, DBP, DGCR6, DMRTC2, DSCC1, DUSP3, ECT2, ENC1, EPHB2, FAM120C, FANCI, FBXW8, FGF10, FNDC3A, GABARAPL1, GRB10, GSC, HMGN3, HSPA9, ICAM2, KCNAB2, KCTD3, KDM6A, KIF22, KLF1, KRT10, KRTAP15-1, LAS1L, LGALSL, LIF, LTA, MAP3K5, MCL1, MLEC, MLN, MRPL40, MRPS28, MRPS6, MT1H, MTPAP, MYO6, NISCH, NPAS2, NT5C1A, NUP37, NUSAP1, OR2M7, PDIA4, PLIN2, POLE3, PPIG, PPP2R5E, PSG7, PSMB11, PSMD14, PTGDS, PTPN22, PTPRF, PYCARD, RAB33A, RAB8B, RABEPK, RACGAP1, RAD51AP1, RASL11B, RBBP4, RFC5, RHOF, RPA2, RPS4X, RPS6KA5, S100A1, SAP30, SCAF4, SENP3, SLC22A12, SLC33A1, SLC5A6, SMIM12, SNRNP200, SP5, SPATS2L, STAC, STING1, TAT, TCF7, TFAP2E, TFE3, TMEM33, TMEM43, TMLHE, TMPRSS3, TRIO, TUBB6, TYMS, UBA1, UGT8, VMP1, ZAP70, ZBTB1, ZFP36L1, ZRANB3

Column: ADVS-8-2101458-s006.xlsx-S_Table_8_1_TCGA-Unnamed_529
Caption: Supporting Table 8.1  Click here for additional data file
Genes (138): ACADL, ACAP1, ACYP1, AHCTF1, AHCYL1, AKR7A2, ANGPTL3, ANP32A, APPL1, ARHGAP21, ASB9, ATG16L2, ATP5IF1, BDNF, CASP3, CD36, CD70, CDON, CHST15, CIDEA, COPZ2, COQ8A, COX11, CRHBP, CST7, CTDSPL, DBNDD1, DDHD2, DDIAS, DUSP1, EGR3, EHD1, ELOC, ENO1, EPRS1, ETFRF1, EXOC8, FADS2, FANCI, FBXW7, FFAR4, FGF11, FKBP9, FOS, FOXL2, GLIPR1, GPR19, GTF2B, H4C16, HAUS3, HPCAL4, HSF4, IRF9, KAT2A, KAT2B, KCNAB1, KDM1B, KLK10, KMT2C, KMT5A, LAPTM4B, LGALS3, LIAT1, LRRC1, LSM3, LTA4H, LY6G6D, LYPD1, MAP6, MATR3, MECOM, MKRN3, MT1H, MUSK, NASP, NFKBIA, NKX2-8, NME3, NMI, NRGN, NTAQ1, OR2G6, OTULINL, PAFAH1B2, PCNA, PCNT, PFDN5, PIK3CG, PLXNC1, PMEL, PRKAR1A, PRUNE1, PSAT1, PSMB9, PTCD2, PUS1, RAB27A, RAD23B, RALA, RBMY1F, RFT1, RGS21, RGS7, RP2, SDCBP, SGCB, SINHCAF, SNCA, SORD, SPCS2, STOML1, STRAP, SUMO1, SYNGR3, TBC1D2B, TBL1XR1, TCF21, TENM4, TJP2, TMEM107, TMEM154, TMEM184A, TMEM40, TMEM87B, TOR1A, TRIM21, TRMT13, TYMS, TYR, UBQLN4, UQCR10, USP25, WLS, YKT6, ZBED8, ZFYVE26, ZNF207, ZNF74

Column: ADVS-8-2101458-s006.xlsx-S_Table_8_1_TCGA-Unnamed_530
Caption: Supporting Table 8.1  Click here for additional data file
Genes (134): ABCB7, ABCC4, ADGRF1, ADISSP, AIFM1, ANP32E, AP4S1, ARL6IP1, ARLN, ART5, ATP6V1E1, AVPR1A, B3GALT1, CALCA, CANX, CASP7, CAV1, CAVIN3, CCNB1IP1, CD63, CDC25B, CDC42, CEBPB, CENPM, CHCHD3, CISD2, CNTNAP2, CNTNAP4, COL4A1, COL8A1, COMMD7, CPNE9, CSPP1, CSRNP3, CST8, CTNNAL1, CTSL, CYBRD1, DCTD, DIXDC1, DKK2, DOCK2, DPF3, ECH1, ECRG4, EGLN1, EHHADH, EIF4H, EXOSC6, EXOSC8, EYA2, FARS2, FGF12, FGF18, FKBP9, FLI1, FOXL2, GALNT11, GAPDH, GNA12, GPR183, GREM1, GRHL2, GZMM, HAT1, HCFC1R1, HERPUD1, HERPUD2, HNRNPUL1, IL1R1, ITGA4, KDM7A, KIAA1143, KIAA2013, KLHL30, LRRFIP1, LSM3, LTB4R, LUM, NAA38, NIPA1, NODAL, NOP58, OPLAH, OR2A25, OR5B3, OS9, OSGIN2, PAMR1, PBLD, PDHB, PELO, PHPT1, PIGW, POLR2K, PRKCE, PSMF1, PTPN18, RANGAP1, RBBP6, RBM4, RMND5B, RNF4, RNH1, RPL6, SCARA3, SCML1, SGK3, SIRAL1, SLC32A1, SLC38A12, SLC6A3, SLC9A8, SOX15, SPARC, SPTBN1, TCEAL4, TMED5, TMEM50A, TNFAIP3, TOMM20, TRIM36, TSN, USP53, USPL1, VAMP8, VNN1, VTI1A, WDR7, XCL1, ZBTB44, ZNF146, ZNF280D, ZNF426

Column: ADVS-8-2101458-s006.xlsx-S_Table_8_1_TCGA-Unnamed_531
Caption: Supporting Table 8.1  Click here for additional data file
Genes (131): ACKR3, ADAMTS15, ADCYAP1, AGL, AGPAT4, BCAP31, BHLHA9, CAPG, CAPN1, CASP3, CAST, CBFA2T3, CCDC30, CCNJ, CCT5, CENPH, CENPO, CEP192, COPS7A, CST9, CTBP2, CTSA, DEK, DLX3, DMTF1, DOCK5, DOT1L, ERAP2, ETHE1, FBXW5, FCGR1A, FGF13, FOXC1, GGCT, GNAL, GOSR2, GRAMD1A, GRSF1, GZMB, H3C10, HOXD4, HSPH1, HYLS1, IFITM10, INPP5K, KCNE3, KIF23, KLK8, KRT19, KRT8, LTV1, MAP1LC3B, MAP3K20, MCM3, MDH1, MGAT5, MID1IP1, NARF, NCOA5, NDUFA9, NF2, NIPAL3, NR3C1, OLFML3, OPRPN, OR1L6, OR9K2, OSMR, PARP4, PCOLCE, PDGFC, PHYKPL, PI4K2B, PIK3C2B, PKIA, PKM, PLAGL1, PLAT, PPCDC, PRXL2B, PTGIS, PTPN13, PVR, PWP1, PXDN, RACGAP1, RDM1, REG1A, RGS7BP, RNF126, RPS6, RSL1D1, S100A10, SAMD4A, SDR9C7, SETDB1, SGK1, SLC22A7, SLC25A3, SLC25A41, SLC26A4, SLC2A10, SLC36A1, SLC43A3, SLIT2, SMAD9, SNX30, SPINK6, SPRED1, SPRTN, SRPX, ST3GAL6, STXBP3, SULT1A2, SYNE3, TCF12, TCIM, TEK, TFRC, TMEM164, TOMM70, TRANK1, TRIM27, TRMT112, TTK, TULP4, TXNRD1, UBE2Q1, UCHL3, VWA5A, ZCCHC8

Column: ADVS-8-2101458-s006.xlsx-S_Table_8_1_TCGA-Unnamed_532
Caption: Supporting Table 8.1  Click here for additional data file
Genes (132): ACADVL, ACVR1, ADAM19, ADGRA3, AK8, AKR1C1, ALAS1, ALDH1A3, ALDH7A1, ANKRD36B, ANKS6, APOE, ARL11, ARPP19, ASF1B, ATG5, ATL1, ATOX1, ATXN2, BCCIP, CAMK2N1, CAPRIN1, CD302, CDYL, CEBPG, CENPF, CHD2, CHEK1, CNTN4, COA1, CST9L, CTSD, DDX46, DLK1, DSCC1, ECT2, EFHC2, EFNA4, EMC4, ENTREP3, EPS8L2, ERC1, ERFE, ERLIN1, F11R, FAM171A1, FCGR1A, FGF14, FH, FOXG1, GABRG3, GGPS1, GOLGA1, GRK1, GSDMD, GSKIP, ILF3, IPO5, JAK1, KDSR, KLHL15, KLHL23, LCOR, LOXL2, LRP12, MAN2C1, MARK3, MBTPS1, MED6, MIA2, MID2, MKRN1, MRPS23, MUTYH, MYC, NAP1L2, NCBP1, NDUFB3, NDUFB7, NPEPPS, NQO1, NR2F1, NT5DC2, NUCKS1, NUDT6, OPRD1, OR4Q3, OR5C1, OTUD5, PAFAH1B1, PCGF3, PDE5A, PLAAT1, RAB11B, RABGAP1, RAMP3, RBP1, RILPL2, RPS4X, SCFD1, SEC24D, SEZ6L, SHTN1, SLC1A4, SLC39A11, SLITRK3, SMPDL3A, SNRNP40, STARD9, STX1A, SUPT16H, SURF2, TCAP, TDP2, TFF1, TMED3, TMEM263, TOP1, TRAPPC2, TRIM54, VRK3, VSX1, XPR1, XXYLT1, ZBTB14, ZC3H15, ZFAND3, ZNF275, ZNF506, ZNF580, ZNF703, ZSCAN32

Column: ADVS-8-2101458-s006.xlsx-S_Table_8_1_TCGA-Unnamed_533
Caption: Supporting Table 8.1  Click here for additional data file
Genes (131): ABI3BP, ACO1, ACSL1, AGPAT3, ALDH1A2, ANKRD33B, ANP32B, AP4S1, ASPH, ASPN, BEX4, BLZF1, CACNA1A, CCDC146, CCNA1, CD40, CD74, CDC27, CEP152, CETN3, CLCN2, CLINT1, CORO2A, CPN1, CROT, CRYAB, CSTA, CXCL3, CXXC1, CYP1A1, CYTH3, DDX17, DDX19B, DMAC2L, DNAAF2, ELOVL4, ELOVL6, FBXO48, FGF16, G0S2, GFPT2, GNB1, GPN1, GSDMA, GSTP1, GUCY1A1, HACD3, HAND1, HES2, HK2, HOXA1, HOXB4, IL32, KCNH5, KDR, KTN1, LAPTM4A, LHX8, LIFR, LSM14A, LSM4, MRC2, MTPAP, MTUS1, NAA35, NCAPG, NDE1, NDUFS1, NEO1, NID1, NMD3, NME3, OPA1, OR1K1, OR4M1, OSBPL1A, OXCT1, PARP4, PDIA6, PLD1, POGLUT3, POLR1H, PPIA, PPWD1, PRKACA, PTGR1, PTPRG, PYROXD2, RASD2, RB1CC1, RETREG1, RORA, RPA1, RPL15, RRP1, RTRAF, RWDD3, SDCBP, SERPINF2, SHISAL2A, SLC12A4, SLC35A3, SLC60A1, SMC2, SNX1, SNX29, SP2, SRD5A3, SSBP1, TBC1D31, TERB2, TIAM2, TIMM8B, TIMP2, TLX1, TMEM234, TMEM60, TNFRSF12A, TRIM2, TRIM37, TRPC1, TSPAN8, UBA2, UBE2S, UBQLN2, UPK2, VPS37A, WASHC4, WDR5, XPO4, ZMYND11

Column: ADVS-8-2101458-s006.xlsx-S_Table_8_1_TCGA-Unnamed_534
Caption: Supporting Table 8.1  Click here for additional data file
Genes (128): ABCE1, ACADSB, AIMP2, APPBP2, ARHGAP4, ARHGEF7, ATP5PD, ATP6AP2, BCL7C, BTRC, CCN2, CD36, CD40LG, CDH13, CFAP70, CLEC4M, CNIH4, COQ7, COXFA4L3, CSTB, DAPK1, DDX42, DLK1, EBAG9, ECI2, ELL, EXOC3L4, EYA1, FABP5, FDFT1, FGF17, FGF8, FZD4, GARIN1A, GJB6, GLA, GNE, GRIK5, GSE1, H1-4, HCFC1R1, HHEX, HMMR, HSPA1B, HSPD1, ICAM2, ICAM3, ILF3, IMPDH1, KANK1, KIF18A, KIF18B, KIF5B, KIFC2, KLF9, KLHL42, LINGO3, LRP2BP, LRTOMT, LSR, LTB4R2, MATN2, MELK, MEPCE, MFSD12, MIMS1, MRPS18B, N4BP2L1, NCLN, NPL, NPNT, NUDCD2, NUDT7, PIGF, PIGO, PKP3, POFUT1, POGLUT1, POLR1C, PRDX2, PRKACB, PSMC3IP, PTBP1, PTGDR, PTGS2, PTK7, PTPRT, RAB6B, RBFOX2, RBKS, RBM11, RCAN2, RCC1, RHO, RSL1D1, RTCA, SERPINB7, SF3B2, SLC12A5, SLC7A6, SLFN12L, SPICE1, SPON2, SS18, SSBP3, ST3GAL2, SYNRG, TAC1, TBC1D3B, TBCC, TENM2, THUMPD1, TJP1, TMEM163, TNFSF13, TOPBP1, TSLIG1, TSR3, UBAP2L, UBQLN4, VPS72, WNK4, XPC, XRCC6, ZBED3, ZNF565, ZNF638, ZNF670

Column: ADVS-8-2101458-s006.xlsx-S_Table_8_1_TCGA-Unnamed_535
Caption: Supporting Table 8.1  Click here for additional data file
Genes (127): AAMDC, ACTG1, APOE, ARHGEF26, ARHGEF28, BCL2, BID, CALB2, CCDC138, CDKN1C, CENPF, CEP20, CEP78, CITED1, CLDN18, CNOT4, CNTNAP3B, CSTL1, CTTN, CYLD, DCUN1D1, DDX5, DLC1, DMAC2L, DNAJC2, DSCC1, DUSP6, EIF3F, FAM76A, FBXW4, FEN1, FGF11, FGF18, FITM2, FYB2, GLDN, GMPPA, GMPR2, GNAZ, GTPBP4, H4C14, HAUS1, HAUS6, HEATR1, HORMAD2, HRAS, HSPA8, KDELR2, KLF4, LAMC1, LAMC2, LY6D, LYRM7, MAPK1, MAPK7, MAT2B, MATN2, MIEF1, MLX, MSC, MTMR12, NFKBIL1, NID1, NPTX1, NQO1, ODAD2, OR2A5, OR2B3, OSBPL2, PGS1, PIM3, PIWIL2, PLEKHG4, POLQ, POMK, POU2F1, PPIB, PRKACG, PRKCSH, PRR22, PTBP3, PXDN, RABAC1, RABGAP1, RALB, RALGPS2, RASGRF2, RBKS, RBM4, RFESD, RHOQ, RNF41, RPL27A, SAMD4A, SCD5, SEC24C, SERTAD1, SH3KBP1, SLC2A10, SLC38A3, SMG7, SPDYE2B, SRD5A2, STIP1, STOML2, STX10, STX1A, SYT14, TBC1D8B, TBL1X, TCF21, TGFBR2, TIPIN, TLR7, TMEM201, TMEM259, TMTC1, TNPO1, TOR3A, TRIOBP, TSGA10, UBTF, UBXN6, WIZ, ZCRB1, ZMYND15, ZNF91

Column: ADVS-8-2101458-s006.xlsx-S_Table_8_1_TCGA-Unnamed_536
Caption: Supporting Table 8.1  Click here for additional data file
Genes (130): AASDHPPT, ACOX1, ADGRV1, AFG3L2, AKR1B1, ALPL, ANAPC13, ANGPT2, ANKRD44, ANP32A, ARID1A, ARL8B, ASNS, ATF3, BTBD3, C1QBP, C2, CCDC77, CCL4, CCNG2, CDC23, CDCA7L, CENPW, CER1, CFAP91, CNN3, COA7, CTSA, CXCL6, CYTIP, DENND1B, DNAJB2, DNM3, DRAM1, DZIP3, EIF2B5, ENAH, EPHB2, ERC1, F5, FABP5, FAM107A, FBXO42, FGF19, FTO, GABARAP, GEN1, GRID1, H2AC25, H3C10, H4C2, HMGB2, HR, HSF1, HSP90AB1, IL32, ITGA10, ITGA3, ITGB4, ITPR2, KCNS3, KISS1R, KLF6, LASP1, LHB, LRIG1, LRPPRC, LTBP2, LYRM4, MAL2, MFSD1, MLEC, MORC3, NBR1, NECTIN4, NOL7, NOL9, NPY2R, NSMCE3, NUP133, OR2J3, PARD3, PEX11B, PFKM, PIAS4, PLA2G12A, PLXNA2, PPIA, PRAG1, PRELP, PRKCZ, PRKG1, PSMC3IP, PTGER4, PTTG1IP, RHOF, RIPPLY3, RNF41, RPS25, RPS6KA5, RYK, RYR2, S100A6, SCN1B, SDCCAG8, SHANK2, SHISAL2B, SLC51B, SLC9B2, SMPD3, SPAG5, SPATS2, SPDEF, STRADA, SYN2, SYNPO2, TCF3, TENM4, TENT5C, TMTC4, TSPAN1, TUFM, ULBP1, USO1, XTBD1, YIPF5, ZDHHC6, ZIC3, ZNF239, ZNF549

Column: ADVS-8-2101458-s006.xlsx-S_Table_8_1_TCGA-Unnamed_537
Caption: Supporting Table 8.1  Click here for additional data file
Genes (129): ACSL5, ADIPOQ, AGRN, AP1AR, ARID4A, ARPC1B, ATG12, AVPR1B, BMP7, BTN3A3, CARS1, CCS, CD53, CDC42EP3, CDCA7, CEBPG, CES1, CNOT1, COQ4, CORO2B, COTL1, COX7A2L, CSPP1, CTSB, CYP51A1, DDX10, DDX27, DEF8, DNAJB9, DTNA, ELMO1, ENOX2, EPB41L5, EXPH5, FAM13C, FAM185A, FEM1B, FGF2, FIGN, FLAD1, FXYD7, GABARAP, GBE1, GCLC, GEMIN6, GIT2, GMFB, GNG12, GPD1L, GPD2, GPR107, HDAC3, HLA-DQB1, HLA-G, HMG20B, HMGN2, HNRNPLL, HOXA4, IFNA5, IFRD1, IVD, JARID2, KLF4, KLHL22, LCORL, LHCGR, MACIR, MAL, MCM4, MORF4L2, MTERF3, MTHFD1, MTHFS, MTM1, NAP1L3, NBR1, NELL1, NR3C2, NUP133, NUP43, OCLN, OR14J1, OTOP2, P2RX5, PF4, PLCG1, PMS1, PNISR, PPIE, PPM1M, PRDX3, PRDX5, PSMA4, PTTG1, QKI, RAD54L, RAP2B, RASL11A, RBM34, RBM6, RFC4, RUMY2, SAR1A, SCD, SERINC5, SFN, SIGLEC15, SLC22A15, SLC39A1, SPIN1, SRRM3, ST13, SYTL4, TANK, TGFA, TMPRSS2, TNFRSF9, TRIB3, TSPAN13, TSPAN14, UBE3C, UBXN1, UNC93B1, USP18, VIM, VPS41, WDR4, XRN1, ZHX2

Column: ADVS-8-2101458-s006.xlsx-S_Table_8_1_TCGA-Unnamed_538
Caption: Supporting Table 8.1  Click here for additional data file
Genes (126): ABCC8, ACADL, ACOX3, AGFG1, ALG8, ARL4A, ARMCX3, ARNT2, ATF2, ATG12, BCCIP, BLVRB, BRIX1, BTBD3, C4orf46, CAMKK1, CCL5, CCT4, CD74, CDA, CDC25B, CLCF1, CNN3, CNOT4, COPS9, COQ3, CPEB2, CPT1A, CRIP1, CSE1L, CTSC, DACH1, DDX59, DNAJC12, DNAJC7, DYNLT2B, EFNB3, EFS, EIF4A1, ENTPD4, FFAR4, FGF20, FOXA2, FSCN1, FSD2, GALR1, GFER, GMPR2, GOLGB1, GPX4, GSPT2, H2AC18, H2AX, H3C10, HCFC2, HNRNPM, IDH1, IL18R1, IP6K2, ITGB5, ITSN2, KDM5C, KIAA0586, KIF2A, KNL1, LARP4, LYAR, LYL1, MARCKSL1, MICAL2, MKKS, MMP2, MRPL22, MRPS25, MS4A8, MXD4, MYL6, NEFM, NHP2, NUDT14, OPA3, OR10C1, OR1C1, OR2A7, OSTC, OTOGL, POLE, PPIB, PPL, PRAG1, PRKCB, PSMD10, PSME2, RAB11FIP3, RAB2B, RAB33A, RBBP7, RBP4, RHOJ, RIPK2, RPS6KA5, SAXO6, SECISBP2L, SLC35B1, SLCO4A1, SPTLC1, SQSTM1, TCEAL1, TEF, TIMM10, TIMM8A, TNFSF12, TRAF3, TRIM13, TTR, UBE2S, UNKL, USF3, USP18, VOPP1, VWA8, WLS, YWHAZ, YY1, ZBTB25, ZNF684

Column: ADVS-8-2101458-s006.xlsx-S_Table_8_1_TCGA-Unnamed_539
Caption: Supporting Table 8.1  Click here for additional data file
Genes (128): ABCC5, AGXT2, ALDH1A3, ALDH2, AP1S1, ARHGEF9, ATG10, C11orf21, C6orf62, CABLES1, CCDC6, CD79A, CDIN1, CHMP1A, CLDN3, CLEC4A, CLIC6, CTSD, CXCL2, DHRS13, DTNB, DUSP3, EFNA1, EIF5AL1, EML1, EPB41L5, ERLEC1, EXT1, FAIM, FAM110A, FGF21, FKBP7, G3BP1, GLCE, GLDN, GMPR, GNAT1, GPC5, HBEGF, HMGN4, HPF1, HS2ST1, IGFBP4, IGFBP5, IGSF10, INTS6L, IP6K1, ITPRID2, KLK3, KRR1, LGALS8, LHX3, LMX1B, LONP1, LSM5, MBTD1, METTL18, MXI1, NCS1, NFKBIA, NIPAL1, NKX2-1, NT5DC1, NUP210, OR2A2, OR51T1, P3H4, PARP1, PARP12, PBDC1, PCSK6, PCTP, PDIA6, PIK3IP1, PITPNA, PLP1, POLD1, POLQ, PPAT, PPP3CA, PRKCD, PSMD2, PTEN, QPRT, RAD51, RAMP1, RASL10A, RCL1, RELN, RIN2, RMND5B, RPP40, RPS2, RRAS2, SCLY, SF1, SF3A3, SIX1, SLC12A6, SLC1A1, SLC1A3, SLC20A1, SLC27A5, SLC37A4, SNX16, SPIN4, SPON2, SUFU, SYNE2, SYVN1, TAAR1, TATDN3, TBC1D16, TBL1X, TDRD3, THAP1, TIPIN, TMEM245, TMEM64, TTLL7, UBE2C, UBE2D3, UTRN, WDFY2, WWOX, YIF1A, ZNF445, ZNF721

Column: ADVS-8-2101458-s006.xlsx-S_Table_8_1_TCGA-Unnamed_540
Caption: Supporting Table 8.1  Click here for additional data file
Genes (130): ABI1, ADRB2, AMN, ANXA7, ARAF, ARAP2, ARG2, AXIN1, BARD1, BAX, BLOC1S5, BRMS1L, CCDC167, CD248, CDC16, CDC25A, CFC1, CHERP, CHST2, CIDEC, CLDND1, CLNS1A, CPNE4, CTSE, CXCL16, CYYR1, DBF4, DCAF1, DCBLD2, DCTD, DTX4, DTYMK, ECH1, ELMO1, EPHX2, FBXO6, FGF22, FILIP1L, FOXI2, GFM1, GOLGA6B, GPNMB, GPX3, GREB1, H2BC14, HEATR1, HEBP1, HMGB2, HMGB3, HNF1A, HSP90AB1, IFT172, IFT80, IL33R, ING1, INHBB, INPP1, INPP5A, JADE1, KCNA6, KLHL8, KRTAP19-3, LMF2, LTBP1, LYSMD3, MARCKS, MED16, MED28, MET, MICOS13, MKKS, MLLT3, MSH2, MT1E, MTNR1A, MTR, NATD1, NCDN, NCOA1, NIPA2, NOL4, NT5E, OLFML2A, OR51A4, OXSM, PAFAH1B1, PAG1, PEG3, PGK1, PGM1, PIGK, PITPNC1, PLLP, PLPP3, PMEPA1, POMP, PRB4, PRMT2IP, PTPN2, PTPRZ1, RBM19, RFESD, RPS10, RRAGD, SEH1L, SF3B3, SF3B5, SLC1A4, SNX10, SRC, SRM, SSPN, STK39, STK4, TIPIN, TMEM109, TMEM158, TNFAIP3, TRIM28, TTC27, TUBB, TUBB2B, UBE2K, UBE2T, ZC3HAV1, ZNF234, ZNF436, ZNF438, ZNF84, ZRSR2
